Gene lists read by software from the paper's tables and supplementary files (Rummagene). Names were converted to human gene symbols, whatever the organism studied; row order is not kept.

Genes (10): PRDX6, JUN, CENPV, EXOSC10, EXOSC2, EXOSC9, NT5C3A, MAPK1, TPPP3, PSMD8
Column: SC-016-D5SC05991G-s001.pdf-12-EC; SC-016-D5SC05991G-s001.pdf-13-EC; SC-016-D5SC05991G-s001.pdf-14-EC; SC-016-D5SC05991G-s001.pdf-15-EC

Paper: PMC12569633
